Gene lists read by software from the paper's tables and supplementary files (Rummagene). Names were converted to human gene symbols, whatever the organism studied; row order is not kept.

Genes (5): CTNNB1, PTGS2, IL1B, CXCL8, FOS
Column: main.nxml-Table_1-Gene_symbol

Genes (30): FOS, NFKBIA, STAT3, STAT6, CDX2, JUN, CEBPB, ERG, HDAC1, ING4, PGR, RELA, TP53, APC, SP1, PPARG, EGR2, ZFP36, ATF2, HDAC4, ETS2, NFKB1, NFATC1, EGR1, HDAC2, ATF4, CREB1, CEBPD, STAT1, EP300
Column: main.nxml-Table_2-Key_TF

Genes (21): SERPINB2, RPS4Y1, EIF1AY, CH25H, ICAM1, EGR1, PLXDC2, KLF4, LIF, EGR3, SIK1, DUSP1, MGP, PFKFB3, CXCL8, CCL20, SULF1, FOSB, NR4A3, PTGS2, PATJ
Column: mmc1.docx-1-Gene_symbol

Paper: PMC11263507
